Gene lists read by software from the paper's tables and supplementary files (Rummagene). Names were converted to human gene symbols, whatever the organism studied; row order is not kept.

Genes (37): CCL5, DUSP6, NFKBIA, ATG16L1, RORA, ATG10, BCL10, ADA, GZMH, BST1, BID, BLK, ATM, CARD11, BCL2, TNFAIP3, CCR7, ATG7, CARD9, BAX, CDKN1A, BST2, ABL1, GZMB, S100B, BMI1, BTLA, BLNK, CD28, ABCB1, BCL6, BIRC5, BTK, ATG5, LAG3, ATG12, BCL2L1
Column: 12979_2023_Article_406.nxml--Gene
Caption: COVID-19 patients and five healthy controls. Atable showing the mean gene expression data (Table **3**)  Mean gene expression levels of differentially expressed genes between healthy controls and severe COVID-19 survivorsBCL2BCL2L1BIDBIRC5BAXBCL10ATG10ATG12ATG16L1ATG5ATG7BTKBST1BST2BLKBLNKATMBMI1CARD11CARD9ABCB1ABL1ADANFKBIATNFAIP3CCL5S100BDUSP6CCR7CD28BTLALAG3CDKN1AGZMBGZMHRORABCL6

Paper: PMC10782727
